Source: Rummagene, which extracts columns of genes from supplementary tables. Genes are given as human symbols even where the study used another organism, and not in the table's order.

Genes (14): HDAC10 HDAC2 HDAC3 HDAC5 HDAC7 HDAC8 HDAC9 SIRT2 SIRT3 SIRT4 SIRT5 SIRT6 SIRT7 ST6GALNAC4
Column: ijbsv10p0757.nxml--Classification
Caption: groups based on their structural divergence, namely class I, II, III and IV HDACs **1**  An overview of HDACs. Listed below are the cytogenetic location, subcellular location and tissue distribution of HDACs. Part of the non-histone substrates of different HDACs are also listed including cancer-associated genes like p53 and Rb1. Transcription factors such as E2F1, NF-κB and STAT3, which are also related to cancer, are demonstrated to be catalytic substrates of HDACs. Metabolic enzymes like AMPK and GDH are also found to be regulated by HDACs, especially sirtuins. Non-histone substrates carry out the multiple cellular functions regulated by HDACsIHDAC2HDAC3HDAC8IIaHDAC5HDAC7HDAC9IIbHDAC10IIISIRT2SIRT3SIRT4SIRT5SIRT6SIRT7IV

Paper: PMC4081609
